Paper: PMC10280989
Source: Rummagene, which extracts columns of genes from supplementary tables. Genes are given as human symbols even where the study used another organism, and not in the table's order.

Column: fonc-13-1133946.pdf-1-Gene_symbol
Genes (5): DRD4 DDIT3 HSPB1 STAT3 NOS2

Column: fonc-13-1133946.pdf-2-Unnamed_0
Genes (8): ALOX12 ISCU DUOX1 JDP2 SLC2A6 SLC2A3 NOX4 ATP6V1G2

Column: Table_1.docx-0-Gene_symbol
Caption: survival in CRC patients by multivariate Cox regression to construct a predictive model ( **Supplementary Table 1**)  Click here for additional data file
Genes (7): DUOX1 STAT3 NOS2 ISCU SLC2A3 DRD4 JDP2
